Paper: PMC12509312
Gene lists read by software from the paper's tables and supplementary files (Rummagene). Names were converted to human gene symbols, whatever the organism studied; row order is not kept.

Column: nn5c09056_si_001.pdf-1-Gene_Name
Genes (25): AKT1, KIF23, NCBP1, DNMT1, FANCD2, DDB2, TP53BP2, PRKAB1, PPP1R10, PRIM1, CLU, GEMIN2, TMED3, PDS5B, BAG3, SUN2, SF3A2, ORC2, RAD21, MTOR, EXOC6B, PRKCD, CDK6, SNRPE, POLA1

Column: nn5c09056_si_001.pdf-2-Gene_Name
Genes (24): FEN1, CAPZB, ERCC2, GTF2H3, CDK6, BIN1, CRIP1, AP2A2, CASP6, BAK1, CBL, CDKN1B, CETN1, FAU, GTF2F2, COX6B1, CDK2, DYNC1I2, CDC5L, DDX1, CUX1, CHD4, APP, CDC27

Column: nn5c09056_si_001.pdf-3-Gene_Name
Genes (25): COX6B1, CLNS1A, CDK2, MTOR, SFN, IGF2R, CUX1, COX5B, CFL1, CCNH, ARF4, ABL1, ADAR, GPX2, CCNB1, AP2S1, CTSC, CDK1, FAS, GOLGA1, GLE1, CSTF1, DDX1, ATRX, CD55

Column: nn5c09056_si_001.pdf-4-Gene_Name
Genes (24): POLR2A, ATP6V1B2, CYCS, PSMD10, MCM7, CKS1B, PSMA3, TRAF2, STK26, ATP5F1D, MT-CO1, ATP1B1, ARF4, RPL13, CNP, MCM3, AKT2, HMGB2, FN1, COX4I1, PSMD9, KIF2A, CRK, RHOC
